Gene lists read by software from the paper's tables and supplementary files (Rummagene). Names were converted to human gene symbols, whatever the organism studied; row order is not kept.

Genes (8): TCEAL1, CDC25A, ANK3, SOX9, ANGPTL1, ANGPTL4, GAPDH, CDK2
Column: pone.0059756.s003.docx-0-Transcripts
Caption: Express 2.0 software (Applied Biosystems) or ProbeFinder online software (Roche) and are available in **Table S2**  qRT-PCR Primers. (DOCX)  Click here for additional data file

Paper: PMC3605355
